Paper: PMC4652379
Source: Rummagene, which extracts columns of genes from supplementary tables. Genes are given as human symbols even where the study used another organism, and not in the table's order.

Column: 12864_2015_2007_MOESM5_ESM.xlsx-Sheet1-Unnamed_1
Genes (232): TBCCD1, MOCS1, MBIP, IFT38, EDEM2, YEATS2, NFXL1, WDR75, CETN3, DENR, KIN, GALK2, EDC4, SMO, TBC1D32, LARS1, COQ5, WASHC4, SLC25A16, NCAPG2, NFX1, PDCD5, MRPL22, IQUB, QNG1, SETD6, AMDHD2, DERL1, POLR1C, LTV1, SMG8, PSMD1, SORL1, WDR44, NVL, RNF10, EXO1, ADPGK, ING3, DDX42, PDSS1, MTIF2, ADHFE1, AATF, TRAF6, TFB1M, PIBF1, NAGPA, DLD, PPWD1, CFAP58, NPRL2, CDC7, FANCI, MBTPS1, ACAT1, REXO2, UTP18, HACL1, EXOSC3, GORAB, TBX20, WTAP, MPI, TMEM43, PAM, GUF1, GOPC, YRDC, ADCK1, NUP54, THOC1, MYCBPAP, USP7, THOC5, ORC2, NSUN2, RAB3GAP1, DYM, ECD, PIK3C3, CMSS1, ATG13, PAN3, POMT2, DNAAF11, DARS2, NAT10, TADA2A, GCLM, ORC4, CEP192, AK2, FOXRED1, SLC35B3, FAM91A1, TBL3, COG7, DUS3L, MOCS2, NRDE2, HSPA9, PLA2G6, TRIP13, CEP76, METTL6, MMAA, ADPRS, PMS2, CLCN7, POLR3H, TTC17, ELP2, GALNS, WASHC3, LSG1, TMEM231, FGG, NSUN6, OGFOD1, MAPKAPK5, RINT1, RFC1, WDR33, BBS2, ZNF622, TUBGCP4, SMC4, VPS35, WDHD1, KMO, POLG, MKLN1, KLHDC3, WDR36, AQR, CSE1L, MCM8, EIF2B4, DNAJB11, RBM48, MTR, MCM10, RPP30, TRMT11, GNL2, DPH6, CCDC47, POLK, PCSK2, EXOSC7, TRMT44, USP8, PIGN, DCPH1, SUCLG1, SDE2, SGPL1, MLST8, CDC5L, POLB, SEPSECS, LRGUK, GMPS, ANKFY1, NSMCE1, TBC1D19, TMF1, DDOST, RBSN, POC5, TKFC, AGA, RNMT, UPB1, MSH6, FNBP4, POLE, CLEC16A, INTS7, INTS1, RFC4, CCT2, REV1, SEH1L, CHAC2, TTC19, SNAPC3, PPAT, PRIMPOL, RAD1, FRA10AC1, NEXN, ALKBH8, DTWD1, KDM8, ZFYVE19, VIPAS39, PSMD6, SLC38A9, TYMS, MAP2K5, RFC3, VWA8, TTC13, MFSD1, IARS2, MLH1, DHCR24, MED17, LRSAM1, EEFSEC, RIOK2, WDR12, PHAF1, GTPBP4, GCLC, ERCC6, KNTC1, MRPS2, XRN1, DICER1, TBCD, ABTB1, NUP93, EXD2, TOP3A, CHEK1, LRRC34, DPAGT1, CCT4, DTWD2
